Paper: PMC7165173
Gene lists read by software from the paper's tables and supplementary files (Rummagene). Names were converted to human gene symbols, whatever the organism studied; row order is not kept.

Column: 41413_2020_94_MOESM2_ESM.xlsx-DEGs_in_different_treatments-DEGs_in_huATN-658_vs_Control
Caption: determine the global changes in gene expression, we compared the transcriptome of control IgG-treated MDA-MB-**2**  Supplementary File 2
Genes (296): ABCA7 ABTB1 ACSS2 ADAM8 ADAMTS1 ADAMTS6 AHNAK2 AKR1C1 AKR1E2 ALDH3A1 ALDH3A2 ALDOC ALG10B ALPP AMIGO1 ANKFN1 ANKRD9 ANKZF1 ANXA4 APOBEC3B APOBEC3C APOBEC3G AQP3 ARHGAP9 ARID3B ARL5A ARRDC3 ARSA ASS1 ATP1A3 ATP8A1 B4GAT1 BAMBI BANK1 BCL6 BDNF BHLHE40 BNIP3 BNIP3L BOP1 BTBD19 C1S C9orf152 CACHD1 CACNA2D4 CAD CALB1 CALHM3 CAPN5 CAPN8 CAPS2 CBR3 CCDC146 CCDC86 CCNG2 CD38 CDC20 CDC42EP1 CDH4 CDK1 CDKN1A CENPK CFAP299 CFB CFP CHAC1 CITED1 CLDN4 CLPSL2 CLUH COL1A2 COL6A1 COL7A1 COXFA4L3 CREBBP CSF3 CSGALNACT1 CST1 CTSK CTSO CUL7 CXCL8 CXXC5 CYP2E1 CYP39A1 DCK DDIT4 DDX60 DENND6B DEPDC1 DHRS12 DHX37 DIO2 DMKN DMPK EBPL EGR1 ENO2 F3 FAM114A1 FAM185A FAM20C FAM222A FBLN5 FBXL18 FJX1 FLNC FOLR1 FOSB FOXK1 FOXQ1 FURIN GADD45G GBP2 GDF15 GEMIN5 GFPT2 GNG2 GOLGA8B GPR153 GPR162 GPRC5A GSN H1-0 H2AC6 H2BC12 H2BC5 HDAC5 HPF1 HSD3B7 ICA1 ID2 IER5L IFI35 IFITM10 IGFBP6 INKA1 INPP4B IRAK2 ISG20 ITGB4 ITGB8 JUNB JUND JUP KCNN4 KCNQ3 KDM3A KDM6B KDR KIF3C KLF2 KLF7 KLF9 KLHDC2 KMT2D LCP1 LFNG LLGL2 LMTK3 LOX LRAT LRRC2 LTK LYPLA1 LZTS3 MAD2L1 MAGOHB MAMDC2 MAMSTR MARCKSL1 MEGF6 METTL27 MIMS2 MMP11 MUC5AC MVD MYBBP1A MYH15 MYO1F NAV2 NCKAP5L NCOR2 NDRG1 NEK8 NOC4L NOCT NOL9 NOLC1 NRBP2 NUDT8 NUPR1 OASL OSBPL7 OVCH2 P4HA1 PANX2 PARD3B PCSK9 PDK1 PECAM1 PES1 PFKFB4 PGBD4 PHACTR1 PI3 PLAT PNRC1 PPARGC1A PPFIBP2 PPRC1 PRELID2 PRG2 PRSS35 PSMB10 PTGES PTGS2 PTPN14 PYROXD2 RAB26 RAB37 RAD54L2 RALGDS RASD1 RGCC RHOB RIBC2 RIMS2 RNF138 RPL21 RRP12 RRS1 RSRP1 S100A5 S100P SACK1D SCOC SERPINE1 SH2D2A SH2D5 SLAMF7 SLC44A5 SLC4A11 SLC6A12 SLCO4A1 SLIT2 SOCS2 SOX4 SPAG4 SPDEF SPOCK3 SPTSSA SQOR SRGAP1 SRM SSPN STC1 SULT1C2 SUN3 SUV39H2 TBC1D30 TCEA3 TCP11L2 THBS1 THBS3 TMEM106B TMEM107 TMEM128 TMEM74 TNFRSF9 TPBG TRIB1 TSC22D1 TSC22D3 TTLL12 TUBA1A UBE2S ULK1 URB1 URB2 UTP20 VIPR1 VLDLR WDR4 YJEFN3 YPEL3 ZCCHC24 ZDHHC1 ZFHX3 ZNF114 ZNF160 ZNF174 ZNF181 ZNF575 ZNF70 ZNF879
